Paper: PMC7990006
Gene lists read by software from the paper's tables and supplementary files (Rummagene). Names were converted to human gene symbols, whatever the organism studied; row order is not kept.

Column: cm9-134-708-s001.xls-Supplementary_Table_1-Supplementary_Table_1_Clinical_information_of_29_ESCC_patients; cm9-134-708-s001.xls-Supplementary_Table_3-Supplementary_Table_3_Somatic_mutation_list_of_29_ESCC_patients_detected_by_520_panels; cm9-134-708-s001.xls-Supplementary_Table_5-Supplementary_Table_5_Extracted_signature_A-D_from_29_ESCC_patients_using_non-negative_matrix_factorization; cm9-134-708-s001.xls-Supplementary_Table_7-Supplementary_Table_7_Relative_contribution_of_30_COSMIC_signatures_in_each_sample; cm9-134-708-s001.xls-Supplementary_Table_8-Supplementary_Table_8_Pairwise_cosine_similarity_between_mutational_profiles_and_COSMIC_signatures
Caption: Supplemental Digital Content
Genes (17): RPS18, PSMD1, RPS25, RPS27, RPS24, RPS19, RPS13, RPS17, RPS5, RPS16, RPS20, RPS23, RPS26, RPS21, RPS28, RPS15, RPS29

Column: cm9-134-708-s001.xls-Supplementary_Table_3-Unnamed_1
Caption: Supplemental Digital Content
Genes (187): RPTOR, SOCS1, FANCI, ASXL1, PTPRS, CEBPA, MLH1, JAK2, ATRX, ZNF703, CYLD, HGF, FBXW7, DOT1L, EP300, STK11, ARID1B, RPS6KB2, H3C11, DNMT3A, FOXL2, FLT3, TMPRSS2, GATA2, CBFB, POLD1, STAT5B, FANCA, PIK3CB, CHEK1, MAP2K1, FLT1, MLH3, AMER1, MYC, SMARCB1, PRKDC, PAX5, H1-2, NOTCH1, WT1, RBM10, XPO1, TNFRSF14, ERBB2, JAK3, TAF1, PIK3CG, LATS2, TP53, NTRK1, PGR, BCORL1, TBX3, JAK1, STAG2, CDK12, KMT2A, FANCD2, IL7R, SRSF2, BRCA1, KDM5A, KRAS, RAD51, PRKN, PPP2R2A, CREBBP, FGF4, INHBA, AURKA, FANCM, ATR, PIK3CA, CHD4, MED12, IGF1R, MRE11, SRC, FAT1, ROS1, EPHA5, GRM3, TERT, FAT3, ALK, CSF1R, GNAS, NTRK2, CDK8, MITF, PDGFRB, RAD54L, CSF3R, SUFU, PTEN, APC, ERCC2, MYCN, ASXL2, CIC, STK40, KDM6A, BCL6, PIK3C2G, MAP3K13, POM121L12, EPHB1, MEF2B, KEAP1, ERBB4, ARID1A, KAT6A, CD79B, NF2, NOTCH3, ABL2, PTCH1, RICTOR, FGFR4, CUL3, SLX4, LRP1B, WRN, EWSR1, GRIN2A, CCNE1, MTOR, FGF19, SMARCA4, NFKBIA, NKX2-1, BAP1, PTPRT, SMO, RARA, SDHA, EGFR, SPEN, GLI1, PIK3R1, FANCL, FGF3, VHL, BTG1, TSC2, CDK6, CDKN2B, KMT2C, PIK3R2, PARP2, CDKN1B, TP63, GNA11, TRRAP, GATA6, ATM, RAD52, CCND1, KMT2D, TCF3, FANCF, RB1, ZNRF3, CHEK2, NF1, MYOD1, CDKN2A, MET, MAP2K2, ZFHX3, SOX9, NTRK3, BTK, PLCG2, BRD4, TOP1, TCF7L2, ARID2, GPS2, SOX2, BCL2, STAT3, NEB, YES1, FGF12, ERCC1

Column: cm9-134-708.nxml--Items
Caption: KMT2D mutations were associated with lymph node metastasis (r = 0.407, P = 0.028). CCND**1**  Correlation analysis results between gene mutation and clinicopathological characteristics and PD-L1 expression in 29 esophageal squamous cell carcinoma samplesTMBCCND1/FGF3/FGF4/FGF19NOTCH1CDKN2AKMT2DNFKBIAARID1AEP300
Genes (6): NFKBIA, CDKN2A, KMT2D, ARID1A, EP300, NOTCH1
